Gene lists read by software from the paper's tables and supplementary files (Rummagene). Names were converted to human gene symbols, whatever the organism studied; row order is not kept.

Genes (6): ADRB2, APAF1, DAB2IP, MSMB, PEBP1, SLIT2
Column: oncotarget-08-38044.nxml--Target_genes
Caption: prostate cancer development. A list of direct targets of EZH2 is shown in Table **1**  List of downstream targets of EZH2 in urological cancerMSMBDAB2IPE-cadherinADRB2SLIT2TIMP2/3PCAT-1RKIPAPAF-1

Paper: PMC5514970
